Paper: PMC13658597
Source: Rummagene, which extracts columns of genes from supplementary tables. Genes are given as human symbols even where the study used another organism, and not in the table's order.

Column: Table1.xlsx-Supplementary_table_1-Unnamed_1
Genes (401): AASS, ABCB1, ABCC1, ABCC3, ABCG2, ABL1, ACE, ACHE, ACLY, ACP1, ADORA1, ADORA2A, ADORA3, ADRA2A, ADRA2C, AKR1A1, AKR1B1, AKR1B10, AKR1B15, AKR1C1, AKR1C2, AKR1C3, AKR1C4, AKR1C8, AKR1D1, AKR1E2, ALB, ALDH1A2, ALDH1B1, ALDH2, ALOX12, ALOX12B, ALOX15, ALOX15B, ALOX5, ALOXE3, ALPI, AMPD3, AMY1A, AMY2A, APP, AQP1, AQP3, AR, ARG1, AURKB, AVPR2, BACE1, BCHE, BCL2, BCL2A1, BCL2L1, CA1, CA12, CA13, CA14, CA2, CA3, CA4, CA5A, CA5B, CA6, CA7, CA9, CALM1, CARNMT1, CASP1, CASP2, CASP3, CASP6, CASP7, CASP8, CAT, CBR1, CBS, CD38, CD44, CDH1, CDK1, CDK6, CFTR, CGAS, CLK1, COL1A1, COMT, CREB1, CSNK2A1, CTDNEP1, CXCL12, CYGB, CYP19A1, CYP1A1, CYP1A2, CYP1B1, CYP2C8, DAPK1, DET1, DNMT1, DRD2, DRD4, DSG3, DYRK1A, DYRK1B, ECE1, EDNRA, EGF, EGFR, ELANE, ELAVL1, ELAVL3, ENPEP, ERAP1, ERBB2, ESR1, ESR2, F10, F2, F7, FAT2, FBN1, FBN2, FGF1, FGF2, FLT3, FOLH1, FPGS, FUCA1, G6PC1, G6PC3, GAA, GCH1, GCLC, GCLM, GLO1, GPR35, GPR4, GPX2, GPX3, GPX4, GPX6, GPX7, GPX8, GRIK2, GRIK3, GRK1, GRK2, GRK3, GRK4, GRK5, GRK6, GRK7, GRN, GSK3B, GSTO1, GYPE, HAO1, HAO2, HAS1, HCAR2, HDAC1, HDAC2, HDAC3, HDAC6, HDC, HLCS, HMGB1, HMGCR, HMOX1, HPRT1, HSD17B1, HSD17B2, HSP90AA1, HSP90AB1, HSP90B1, HSPB1, HSPD1, HSPE1, IDH1, IDH2, IGF1R, IGFBP3, IKBKB, IKBKG, IL1A, IL2, INSR, IRAK4, KCNA3, KCND3, KDM4C, KDM4E, KDM5A, KDR, KISS1R, KIT, KRT5, LCK, LEPR, MAOA, MAOB, MAPK1, MAPK3, MAPK8, MAPT, MC1R, MDH1, MET, MGLL, MIPEP, MLX, MME, MMP1, MMP12, MMP13, MMP14, MMP16, MMP2, MMP3, MMP8, MMP9, MPG, MPO, MRPL3, MT-CO1, MTOR, MTTP, MYLK, MYOC, NAALAD2, NAE1, NAGA, NCOA1, NDOR1, NEK6, NEU1, NEU2, NEU3, NEU4, NFE2L2, NFKB1, NINJ1, NLN, NMUR2, NOS1, NOS3, NOTCH1, NOX4, NPC1L1, NQO1, NQO2, NR0B2, NR1H4, NRP1, NTHL1, ODC1, OPRD1, OPRM1, P4HB, PARP1, PCSK2, PDE1B, PDE4D, PDE5A, PDE9A, PGF, PGR, PIK3CA, PIK3CG, PIK3R1, PIM1, PLA2G2A, PLG, PLOD1, PLOD2, PLOD3, PNLIP, POLA1, POLB, PPARG, PPP2R1A, PPP5C, PRKACA, PRKCA, PRKCB, PRKCD, PRKCE, PRKCG, PRKCH, PRKCZ, PRSS1, PTGS1, PTGS2, PTK2, PTPN1, PTPN11, PTPN22, PTPRS, PYGL, PYGM, RAD23A, RARA, RBL2, RELA, RPA3, RPL3, RPL3L, RPS6KA3, RXRA, SELENOO, SERPINE1, SI, SIGMAR1, SLC28A3, SLC29A1, SLC35A1, SLC35A2, SLC35A3, SLC35A4, SLC35A5, SLC35B2, SLC35B3, SLC35F1, SLC35F2, SLC35F5, SLC35F6, SLC35G1, SLC35H1, SLC37A1, SLC37A2, SLC37A3, SLC37A4, SLC39A9, SLC5A1, SLC5A2, SLC6A2, SLCO1A2, SLCO1B1, SLCO1B3, SLCO1B3-SLCO1B7, SLCO1C1, SLCO2A1, SLCO2B1, SLCO3A1, SLCO4A1, SLCO4C1, SLCO5A1, SOD3, SQLE, SQSTM1, SRC, SRD5A2, ST6GAL1, SULT1A1, SULT1A2, SULT1A3, SULT1A4, SULT1B1, SULT1C2, SULT1C3, SULT1C4, SULT1E1, SYK, TCFL5, TERT, THNSL1, THOP1, TLR2, TMPRSS11D, TMPRSS15, TNF, TNKS, TNKS2, TNNT3, TOP1, TOP1MT, TOP2A, TPI1, TPT1, TTR, TXN, TYMS, TYR, TYRP1, UGDH, UGT1A1, UGT1A10, UGT1A3, UGT1A6, UGT1A7, UGT1A8, UGT1A9, UGT2B15, UGT2B17, UGT2B4, UGT2B7, VEGFA, WDHD1, XDH, YARS1, ZNF263, ZNF3

Column: Table1.xlsx-Supplementary_table_3-Unnamed_2
Genes (6): CXCL8, IL1B, IL6, MMP3, PTGS2, TNF
